Paper: PMC7934476
Source: Rummagene, which extracts columns of genes from supplementary tables. Genes are given as human symbols even where the study used another organism, and not in the table's order.

Column: 12986_2021_555_MOESM1_ESM.xlsx-Additional_Table_S3-geneSymbol
Caption: about the gene expression profile and the sample phenotypes are presented in Additional file **1**  Additional file 1. More details in Gene expression profile (Additional Table S1), Clinical phenotype (Additional Table S2), Module Genes (Additional Table S3), GO functional enrichment (Additional Table S4) and KEGG pathway enrichment analyses (Additional Table S5)
Genes (93): HMGCS1, ERG28, OAF, BCKDK, CHI3L1, ME1, SLC25A44, ELOVL5, FADS1, NSDHL, AMPD2, SLC22A1, TM6SF2, STX2, MGAT4B, FLRT3, LEAP2, SCD, SLC19A1, FADS2, CFHR3, MAMDC4, CKAP2, SC5D, PCOLCE, POGLUT2, ACSS2, IGSF9, SLC22A10, TXK, EBP, THRSP, ANO1, MVD, PCYT2, TUSC3, GET4, ADIPOR2, LSS, FUT6, SQLE, PRXL2A, COMT, CABLES1, CTSD, ACAT2, STARD10, FASN, PEPD, PDE11A, MVK, ALDOC, PDP2, DHCR7, MPPED1, B3GNT2, SCUBE1, RDH11, TM7SF2, CYP51A1, HMGCR, CYP4F22, MSMO1, UPB1, CERK, DEFB1, SREBF2, IDI1, PNPLA3, GPAM, RNF144B, CYP4F11, NSMF, DGAT2, TRIM68, TKFC, TAPBPL, ELOVL6, AKR7L, MROH2A, SLC6A1, PKLR, TRHDE, FANCC, SLC28A1, PPIF, CYP7A1, PGD, ACSL4, TMEM97, REEP6, FDPS, H2BC21
